Source: Rummagene, which extracts columns of genes from supplementary tables. Genes are given as human symbols even where the study used another organism, and not in the table's order.

Genes (738): PMP22, ARHGAP21, AKAP6, ARRDC3, RAPGEF4, PGBD5, ZNF746, GIGYF2, FBN1, RMND5A, PAPOLA, SKP1, SATB1, COL2A1, CFL2, GID4, NRXN2, ATP2B2, ADO, PCSK6, PCDHAC1, ENOX2, USP37, GALNT1, IP6K3, RAB32, NTF3, CHAMP1, EED, CKAP4, MAML1, YWHAZ, DERL1, ZNF532, CLCN3, ALS2, DPYSL2, CAMTA1, CCDC120, EMP1, KMT5B, LMBR1L, PMEPA1, CACUL1, RARG, INPP5A, BECN1, RAB22A, SMARCC1, FBN2, PPARGC1B, TGIF2, FYCO1, FOS, SCYL3, CYRIA, KL, CBX7, BDNF, CLOCK, CCDC117, HERC2, NR4A2, KBTBD8, CBLB, ATP2B1, HIF3A, RANBP9, RASD1, CSMD3, ACSL4, FLOT2, ISL1, BAZ2A, EIF5A2, SPRY1, BHLHE40, SMPD3, BCL11A, KLF12, PCGF5, PTPN13, ELMOD2, LCLAT1, DGKH, TOX, MAPK9, SIRT1, AFTPH, NR3C2, WDR44, CIB2, SLC38A7, PAN3, MEX3B, ADAM11, DLL4, GLCE, DUSP2, LRRC8D, STC1, NUFIP2, DIPK2A, SYNPR, CPNE8, FOXL2, DOCK7, RP2, PCDHA7, PDIK1L, TSPAN6, ACSL1, ZNF282, SUN2, USP47, NF1, CAPZA1, PCNP, PAX3, CCDC97, GLI3, RAP2C, ESCO1, ACAP2, TNKS2, PCDHA5, YWHAG, ST8SIA3, MYRIP, HIC2, EIF4G3, N4BP2L1, XPR1, EYA1, BBX, ANK1, SPRY4, TAOK3, DERL2, CELF3, MEIS2, SOX4, GATA6, SNRK, TFAP2C, ADGRB3, IRF2BPL, CAMK2N1, CTCF, ITGB8, RNF19A, ARID1A, RPS6KA5, GLDC, FOXD1, GALNT7, PDS5A, SLC22A23, KMT5C, GREM1, MICAL1, KIF16B, TOGARAM1, GPD1L, CDC73, NEDD4L, ELAVL1, CAPRIN1, EPC2, C2CD5, PCDHA1, IQSEC2, IPO11, SLC17A6, PHTF2, ATAD2, EIF5B, ZFAND5, FKBP1A, TIMCC, C6orf62, ATG5, SOX9, RNF38, SPATA2, PCDH10, YAP1, TMEM47, STRBP, RLF, EP300, UBE2W, COL5A2, EIF5, LMO3, PAPOLG, SLC24A3, ANKRD17, KLF9, FGF2, PHLDA1, NAPEPLD, PPM1D, CACNB2, CTNND2, G3BP2, PRDM1, HMGCS1, IRS2, FAM81A, BMPR2, GNB1, ZNF148, CDH11, WDR37, CLDN1, PALS1, PRKCD, RGMA, KLHL2, TRAPPC8, FGA, SLC1A2, ARFGEF2, TBC1D15, SCN8A, ORMDL3, PRKAA1, SSX2IP, CHD7, COL3A1, TGFBI, CAV2, DTNA, CLASP1, SLITRK1, MITF, RBFOX1, NIPBL, DCUN1D3, PTEN, TDG, KDM2A, GAB1, EIF4A2, DIO2, IRF4, EFNA3, SMARCA1, PPP1R3A, TRIB2, PFN2, NREP, B4GALT1, ARID4B, HECA, APC, OSBP, RUNX1T1, PLP2, NFE2L1, CPD, ACVR2A, COL15A1, TRPV6, PSME3, NCOA2, ADAMTS9, POLE4, HLX, BNC2, JAKMIP2, PCDHAC2, COL6A3, GSE1, ANKFY1, ITGA6, PLEKHA1, PNN, INO80, BICRA, KIF23, MBNL2, YTHDF3, NASP, RNF34, INSIG1, KCNJ12, DAZAP2, CDK5R1, KANK1, PPIP5K2, VDAC1, ETV6, SMAD4, KCNJ2, CPEB4, ESRRG, UBE2D2, FAP, GLUD1, COL10A1, ERG, TP53INP1, ZBTB47, BRD1, VAT1, ABI3BP, SEL1L, SLBP, DUSP1, CNOT8, PCDHA3, DHX57, KCTD8, SEC24C, CACNG2, HLF, BTBD10, DLGAP2, DCBLD2, RRAD, JOSD1, ZNF395, STAT3, TLL2, GAPVD1, PAM, MFAP3, LIN28B, ZBTB33, ULK1, CCNYL1, DCP2, LARGE1, ZFAND3, CCNT2, TRIB1, KDM2B, HDAC4, TMCC1, PI4K2B, RBMS1, UBE2Q1, ADGRL3, RAB15, DDIT4, FLRT3, FAM43A, EVA1A, SP1, MPPE1, RASGRP1, PHF3, FOXP1, CPEB3, RSPO2, MKRN1, NMT2, OMG, MATN2, NR3C1, NRXN1, TSHZ3, GLS, ZNRF2, ZFP91, AMER1, ANKHD1, LIN28A, GABRA1, SLC16A14, DBT, ARHGAP12, ARL6IP6, CDC42EP3, PPP3R1, MCL1, CUL3, PDGFRA, MAN1A2, REV3L, MIER3, ZNF800, NAV3, CACNA2D1, LONRF1, ADAMTS3, ZNF385A, POLQ, MLF1, DYNC1LI2, COL1A2, AEBP2, AGO1, AKAP1, BNIP3L, LHX8, SUN1, KLF4, STK39, ELL2, SOCS5, STAT5B, MTMR3, RARB, DOLPP1, RAF1, B3GNT5, COL4A1, ZFPM2, ARHGEF7, KMT5A, LEMD3, GRM5, COL19A1, NAV1, SOX12, SYPL1, SP4, ADAM19, ZBTB10, KLHL20, COL11A1, NDFIP1, SLC19A2, ANKRA2, TIA1, SLC30A7, NKRF, ST8SIA4, RAP1GDS1, PDS5B, FAM241A, RNF182, ANKRD13C, MORF4L1, ZNF512B, SOX5, PPIC, PCDHA8, NLK, UBE2J1, STK4, FBXW11, RAD23B, ZBTB9, HSPA5, ADAMTS6, BCL11B, TSHZ1, DNMT3B, CCNJ, RSPO3, TRIM2, RAN, PCDHA10, OSBPL3, TBC1D1, BLMH, HOXA1, NAA25, PTPN9, TIMP3, NAALADL2, PAFAH1B1, MED22, MED12L, SMAD7, HOXC8, LRP12, NTN4, LAMC1, ABCC5, HOXC4, SNX16, GPR85, DCX, ZMYM2, BAHD1, RAB10, LPL, TASP1, PCDHA2, ITPRID2, ZFP36L1, BACH2, TNFAIP1, SYT1, DDAH1, PCDHA4, CHST1, PCDHA12, CAMK2G, FZD6, NECAP1, SGK1, UBE2B, ITGA3, RAB11A, SH2B3, TRAF6, RAB1A, KPNB1, CELSR3, PTGFRN, CDC37L1, BTG2, EN2, ARID4A, BNC1, CPSF6, ZFAND6, SH3RF1, GALNT2, CAMK2D, COL5A3, SUFU, HOXA11, M6PR, MTERF4, ANO1, SSH2, CAB39, MTDH, BCORL1, RUNX1, MKNK1, ZCCHC2, ARMC1, PPP1R12B, RNF141, SACM1L, ATXN7, MAP3K11, TSC22D2, EZH2, CELSR1, AHR, TMEM183A, ANO4, PDZD2, MBNL3, PPP6R2, NR4A3, DAG1, KPNA1, PBX1, CELSR2, SKI, RAD21, RAPH1, NADK, MAT2A, KBTBD6, CAPZA2, NOVA1, FAM110B, SCOC, LRBA, OXR1, PAWR, TBC1D10B, UBE2F, CNOT6, NFIA, BTBD3, SLC35G1, IREB2, FAM78A, ATXN1, STK35, TFEB, PTP4A1, RB1, RBMS3, MAP4K3, PELI1, RAB11FIP2, TET1, SACS, CD4, MATR3, WDR7, GPR37, N4BP1, FBXO11, ATP1B1, CDH5, TARDBP, MRPL9, USP3, SNX4, MYRF, ERLIN1, BRWD3, VKORC1L1, DENND6A, RHOB, SLC1A1, COL1A1, CALU, COL4A4, NFIB, FZD4, ZBTB18, PDE4D, CCNL1, MB21D2, AGO4, SERBP1, CTTNBP2NL, GABBR2, ZBTB7A, R3HDM1, NEUROD6, SS18L1, KIF5A, ELF2, LBR, FMR1, CDK6, ACTR1A, CDC42BPA, RAB38, GLCCI1, SEMA4G, GRB10, PRKAB2, PIK3R3, FAM13B, ARF4, PHYHIPL, PPP1R12A, ZBTB4, ADNP, LRRC32, LPP, AGO3, SLITRK4, HMCN1, PTPRZ1, TNRC6A, SYNE1, RSBN1, DDHD1, HMGCR, TGFBR1, CDCA7, NFAT5, BAMBI, SLC38A2, ETV1, FAM13C, SLC4A7, SESTD1, SRSF6, NAA40, FOXJ2, LRRN1, GTF2H1, AGFG1, UBP1, GPC6, LHX6, ZNFX1, EPHA7, TIPARP, TAOK1, DSTYK, CDKN2AIP, LCOR, PRKCE, COL4A2, HMBOX1, SEMA3A, ZNF362, HAS3, FLRT2, PCDHA6, ZMAT2, NPTXR, CUL2, HERPUD2, INSIG2, CHMP2B, ACTC1, ZDHHC5, ZC3H6, XKR6, UBLCP1, EXOC5, C9orf72, GPATCH8, TSC22D1, HIF1A, MAMDC2, UBE2D1, ESR1, PTGS2, CAV3, CLIP4, LAMC2, LATS2, ASPN, YWHAH, UNC5C, JAG1, NRIP1, PHF20, PKNOX2, ARSJ, MYCN, MIMS2, TUSC2, RAPGEFL1, IFI30, AGPAT4, CDK14, E2F7, PSMD7, EDEM3, AKAP13, CHST11, RABGEF1, SYNGR3, NPEPPS, CHSY1, OTUD4, DNMT3A, TMEM169, SNX24, PURB, NT5E, IL1A, PLAG1, SETD3, ETS1
Column: pone.0021730.s004.xlsx-Sheet1-Unnamed_2
Caption: genes were predicted as potential targets of the 65 microRNAs (see detailed list in **Table S4**)  Predicted gene targets for each microRNA by both MiRanda and TargetScan.(XLSX)  Click here for additional data file

Genes (23): CDK6, FBXW7, TP53, VHL, NF1, MLH1, PTEN, SUFU, STK11, TPM1, BRCA2, APC, MSH6, MAP2K4, CYLD, MSH2, SOCS1, SOX5, RB1, BRCA1, PHOX2B, NF2, CDH1
Column: pone.0021730.s005.xlsx-Sheet1-Unnamed_6
Caption: also examined 54 oncogenes and tumor suppressor genes derived from literature sources [30], [37] (**Table S5**)  Correlation between microRNAs and cancer genes.(XLSX)  Click here for additional data file

Paper: PMC3134471
